Paper: PMC6920353
Source: Rummagene, which extracts columns of genes from supplementary tables. Genes are given as human symbols even where the study used another organism, and not in the table's order.

Column: 41541_2019_145_MOESM2_ESM.xlsx-eBTMs-Unnamed_1
Caption: (false discovery rate) cut off of <0.05, as follows: (a) AV vs. BV: 424 (2**1**)  Supplementary Data 1
Genes (33): ACADM ACAP1 ACAP2 ACBD3 ACIN1 ACSL4 ACSL5 ACTL6A ADAM9 ADNP ADSL AEBP2 AGL AKT1 ANLN ANP32E ARFIP1 ARHGAP15 ARHGDIA ARID4A ARID4B ATF1 ATG5 ATP11B BIRC3 BUB1 CCNC CEP120 CSF3R GET3 MBNL2 SPDL1 TLE5

Column: 41541_2019_145_MOESM2_ESM.xlsx-eBTMs-Unnamed_2
Caption: (false discovery rate) cut off of <0.05, as follows: (a) AV vs. BV: 424 (2**1**)  Supplementary Data 1
Genes (37): ACTN4 ACTR6 AGL AKT1 ALG6 AP2M1 ARAP1 ARHGAP4 ARID4B ATF1 ATF2 ATIC ATP11C BCL2L1 BDP1 BMI1 BNIP2 BRD2 BZW1 C1D C1GALT1C1 C1QC CAPN1 CCNC CDC6 CENPK CLINT1 CLPTM1 COPS5 CREBBP DCPH1 DEAF1 DOK3 EEA1 ERBIN NRAS TLE5

Column: 41541_2019_145_MOESM2_ESM.xlsx-eBTMs-Unnamed_3
Caption: (false discovery rate) cut off of <0.05, as follows: (a) AV vs. BV: 424 (2**1**)  Supplementary Data 1
Genes (37): AKT1 AP2M1 APEH ARHGDIA ARMC1 ARRB2 ASPM ATF2 ATP11B ATP2C2 BNIP2 BTAF1 BZW1 C2 C2orf69 CCNC CCNT2 CCT3 CDC34 CDC37 CENPE CHEK1 CHUK CLK1 CNOT3 COPE CTR9 CUL5 DCAF15 DIPK2A DYRK1A EXOC1 FMR1 G6PD GRINA MORC3 PHTF2

Column: 41541_2019_145_MOESM2_ESM.xlsx-eBTMs-Unnamed_4
Caption: (false discovery rate) cut off of <0.05, as follows: (a) AV vs. BV: 424 (2**1**)  Supplementary Data 1
Genes (39): AP2M1 APEH ATP11C ATP2A3 ATP5F1D ATP8A1 AURKA BZW1 CASP8AP2 CCNC CCT7 CD38 CENPF CLK1 COPB2 CORO1A CPNE1 CTSD DEK DGKZ DLD DNM2 EIF4G1 ERBIN EXO1 FBXW7 FLNA FNDC3A G3BP2 GET3 HIF1A HIKESHI ILK LPGAT1 LRP1 NUP160 PANK3 PIK3C2A VCPKMT

Column: 41541_2019_145_MOESM2_ESM.xlsx-eBTMs-Unnamed_5
Caption: (false discovery rate) cut off of <0.05, as follows: (a) AV vs. BV: 424 (2**1**)  Supplementary Data 1
Genes (40): AURKB AXIN2 BRD2 CCDC22 CCNT2 CETN3 CHCHD3 CUL5 DEF6 DEK DGKZ DNM2 DONSON EHMT2 ERBIN FIGNL1 FLNA FNDC3A GALNT7 GATA3 H1-10 HDAC2 HERC4 IREB2 LBR MAP1S MAP2K2 MAP3K2 MBOAT7 MICU2 NDUFA5 NUP107 PHTF2 PIK3CG RB1 RIGI RNF6 TIMMDC1 TMEM263 TVP23B

Column: 41541_2019_145_MOESM2_ESM.xlsx-eBTMs-Unnamed_6
Caption: (false discovery rate) cut off of <0.05, as follows: (a) AV vs. BV: 424 (2**1**)  Supplementary Data 1
Genes (39): ABHD17A BIRC5 BLTP1 CBX4 CFTR CLK1 CORO1A DDX60 DGKZ EED EHMT2 EZH2 FKBP3 FLNA FMR1 GMNN GOLPH3L HCLS1 HDAC2 HGS HMG20B IMPA1 MAP7D1 MCTS1 MED1 MICU2 NAPA NIF3L1 NPTN NRAS NUP133 PDLIM7 PIK3C2A PIKFYVE PLEKHF2 RLIG1 RP2 RPS6KB1 SEC23A

Column: 41541_2019_145_MOESM2_ESM.xlsx-eBTMs-Unnamed_7
Caption: (false discovery rate) cut off of <0.05, as follows: (a) AV vs. BV: 424 (2**1**)  Supplementary Data 1
Genes (41): ABHD17A BRCA1 CCDC22 CLK4 CUL5 EEA1 ELP3 FLNA FMR1 G3BP2 GBF1 GMNN GMPS GNAI2 GOLT1B GSPT1 HMG20B HPRT1 IFIH1 LPXN MAP2K2 MATR3 MAZ MBNL3 MCM6 NBEAL2 NEK7 NOC3L NR1H2 OSTM1 PHTF2 PIK3C2A PLEKHF2 PPP1R12A PRKCD PSMC6 RASA2 SEC24B SOS2 SPTAN1 SRP9

Column: 41541_2019_145_MOESM2_ESM.xlsx-eBTMs-Unnamed_8
Caption: (false discovery rate) cut off of <0.05, as follows: (a) AV vs. BV: 424 (2**1**)  Supplementary Data 1
Genes (37): BRIP1 CLPTM1 CREBZF FLNA GNAI2 GNB2 GOPC GTF2H1 HEPH IKZF5 IMPA1 IMPDH2 ITSN2 KIF14 LYN MAD1L1 MAP7D1 MDFIC MLF2 MSH2 NPTN NR1H2 NUP37 PCNP PIK3C2A PIKFYVE PKN1 RARA RB1 REL RNF111 RNF139 RNF6 ROCK1 SPAST TGFB1 UBE2Q2

Column: 41541_2019_145_MOESM2_ESM.xlsx-eBTMs-Unnamed_9
Caption: (false discovery rate) cut off of <0.05, as follows: (a) AV vs. BV: 424 (2**1**)  Supplementary Data 1
Genes (40): BUB1 CORO1A DUSP10 GNAI2 GNB2 H1-10 HGS HPS5 IRF7 ITSN2 KCNK5 MAP3K7 MAP4K1 MASTL MORC3 MORF4L2 MSH6 MTHFD1 NRBP1 NUCB1 OGDH ORC3 PAQR3 PIK3C3 PPP1R12A PPP2R1A PRNP RANBP6 RASGRP4 RBM38 RNF6 ROCK1 SACM1L SIRT1 SNX13 SNX17 STK11 STXBP3 TLN1 UBR1

Column: 41541_2019_145_MOESM2_ESM.xlsx-eBTMs-Unnamed_10
Caption: (false discovery rate) cut off of <0.05, as follows: (a) AV vs. BV: 424 (2**1**)  Supplementary Data 1
Genes (40): AP5M1 BUB1B DEF6 FMR1 GNB2 GPS1 HGS KCNQ1 LTBP3 MBNL1 MBNL2 NCAPG2 NCAPH NUCB1 ORC4 PAICS PIKFYVE PKN1 PLSCR1 PMS1 PNPLA8 PRMT1 PSMA6 PSMD3 PTPN11 RAD21 RAP2C RHOG RNF6 SIGIRR SNX14 SP3 SREK1 STK26 STXBP2 SYNJ1 TGFBR1 TSC2 USP1 ZYX

Column: 41541_2019_145_MOESM2_ESM.xlsx-eBTMs-Unnamed_11
Caption: (false discovery rate) cut off of <0.05, as follows: (a) AV vs. BV: 424 (2**1**)  Supplementary Data 1
Genes (37): ABHD17A AP5M1 BLTP1 CDC50A DDIAS H1-10 MAP2K2 MAZ MDFIC NBEAL2 PANK3 PCNA PFAS PHTF2 PKN1 PLK4 POT1 PPP1R12A PPP2R1A PSMC6 RAB21 RB1 RBM38 RNF6 RSAD2 SEC63 SLC7A5 SMARCA5 SP3 SPI1 STAG2 STRN3 TCF12 TGFB1 UBE2M VAV1 ZBTB41

Column: 41541_2019_145_MOESM2_ESM.xlsx-eBTMs-Unnamed_12
Caption: (false discovery rate) cut off of <0.05, as follows: (a) AV vs. BV: 424 (2**1**)  Supplementary Data 1
Genes (34): H1-10 HGS KNL1 MAP7D1 NAPA NEK7 NR1H2 NUP54 PCNP PMS1 POLA1 PPP1R9B PREPL PSMD3 RAB33B RAD21 RAD51 RCN2 RELCH RNF6 RUVBL2 SEC23A SERPING1 SESN3 SIRT1 SLC35A1 SP3 TCERG1 TLN1 TSC2 USP1 ZDHHC17 ZFAND6 ZYX

Column: 41541_2019_145_MOESM2_ESM.xlsx-eBTMs-Unnamed_13
Caption: (false discovery rate) cut off of <0.05, as follows: (a) AV vs. BV: 424 (2**1**)  Supplementary Data 1
Genes (26): HGS MED23 MLF2 NR1H2 NRBP1 ORC4 PLEKHF2 POLD3 PPP2R1A RBBP8 RBM7 RNF138 RPE SGMS1 SGTB SIRT1 SMC1A SP3 SPAST SPDL1 SRP9 STRADB SYNJ1 TGFB1 TLK1 ZBTB41

Column: 41541_2019_145_MOESM2_ESM.xlsx-eBTMs-Unnamed_14
Caption: (false discovery rate) cut off of <0.05, as follows: (a) AV vs. BV: 424 (2**1**)  Supplementary Data 1
Genes (23): CCNA2 NBEAL2 NRBP1 NUCB1 PANK3 POR PPP1R12A PRIM1 RALY RNF6 RRM1 SH2B1 SLC12A2 SLC35A3 SLC35A5 SP3 SYNJ1 TCF12 TGFB1 TLK1 TMPO TMX1 TSNAX

Column: 41541_2019_145_MOESM2_ESM.xlsx-eBTMs-Unnamed_15
Caption: (false discovery rate) cut off of <0.05, as follows: (a) AV vs. BV: 424 (2**1**)  Supplementary Data 1
Genes (21): CCNB1 NUCB1 PFN1 PHTF2 PKN1 PPP1R12A PPP2R1A RACGAP1 SACM1L SIPA1 SLC19A2 SLC35A5 SLC35B3 SRP9 TRIP13 TSC2 UBA3 UBE2M UPF3B USP1 VPS4B

Column: 41541_2019_145_MOESM2_ESM.xlsx-eBTMs-Unnamed_16
Caption: (false discovery rate) cut off of <0.05, as follows: (a) AV vs. BV: 424 (2**1**)  Supplementary Data 1
Genes (19): CCNB2 PFN1 PKN1 PLEKHF2 PNPLA6 PTBP2 RFC2 RHOG SEC63 SLC26A3 SLC35B3 SP3 STXBP2 TCF12 VPS4B XPO1 ZFAND6 ZMYM2 ZNF367

Column: 41541_2019_145_MOESM2_ESM.xlsx-eBTMs-Unnamed_17
Caption: (false discovery rate) cut off of <0.05, as follows: (a) AV vs. BV: 424 (2**1**)  Supplementary Data 1
Genes (13): CCNE2 NEMF PNPLA6 POR PPP2R1A PTPN11 RFC3 SLC35A3 TECR UBE2M VPS4B ZDHHC17 ZFYVE16

Column: 41541_2019_145_MOESM2_ESM.xlsx-eBTMs-Unnamed_18
Caption: (false discovery rate) cut off of <0.05, as follows: (a) AV vs. BV: 424 (2**1**)  Supplementary Data 1
Genes (9): CCNF PPP1CA RAP2C RFC4 SIPA1 SMARCA5 SPNS3 SREK1 TGFB1

Column: 41541_2019_145_MOESM2_ESM.xlsx-eBTMs-Unnamed_19
Caption: (false discovery rate) cut off of <0.05, as follows: (a) AV vs. BV: 424 (2**1**)  Supplementary Data 1
Genes (8): CDC20 PPP2R1A RFC5 RNF138 SRP9 STAG2 TGFB1 TSC2

Column: 41541_2019_145_MOESM2_ESM.xlsx-eBTMs-Unnamed_20
Caption: (false discovery rate) cut off of <0.05, as follows: (a) AV vs. BV: 424 (2**1**)  Supplementary Data 1
Genes (8): CDC25A RMI1 RNF6 TGFB1 TLN1 TMX1 UBE2M ZDHHC17

Column: 41541_2019_145_MOESM2_ESM.xlsx-eBTMs-Unnamed_21
Caption: (false discovery rate) cut off of <0.05, as follows: (a) AV vs. BV: 424 (2**1**)  Supplementary Data 1
Genes (7): CDC25C ROCK1 RPA3 TLN1 TNFAIP8 ZNF700 ZYX

Column: 41541_2019_145_MOESM2_ESM.xlsx-eBTMs-Unnamed_22
Caption: (false discovery rate) cut off of <0.05, as follows: (a) AV vs. BV: 424 (2**1**)  Supplementary Data 1
Genes (5): CDC45 SACM1L SMC1A TSN UBE2M

Column: 41541_2019_145_MOESM2_ESM.xlsx-eBTMs-Unnamed_23
Caption: (false discovery rate) cut off of <0.05, as follows: (a) AV vs. BV: 424 (2**1**)  Supplementary Data 1
Genes (5): CDC6 SMC2 UBA3 ZBED5 ZYX

Column: 41541_2019_Article_145.nxml--Gene_name
Caption: (false discovery rate) cut off of <0.05, as follows: (a) AV vs. BV: 424 (2**1**)  Description of genes found to be most significantly differentially expressed in AV, CHV and CHV vsBT.102008TIEG2ZNF219BT.66792BT.64205BT.25501SOX13WC1BT.62519GPR174SLC25A36PACAPPRPF38BKLF4BT.85663PPM1BFCGR3AATN1BT.60918CXCL10BT.18959NFE2L3
Genes (12): ATN1 CXCL10 FCGR3A GPR174 KLF11 KLF4 NFE2L3 PPM1B PRPF38B SLC25A36 SOX13 ZNF219
